Paper: PMC11476925
Source: Rummagene, which extracts columns of genes from supplementary tables. Genes are given as human symbols even where the study used another organism, and not in the table's order.

Column: ijms-25-10544.nxml-Table_1-Sample_Number; ijms-25-10544.nxml-Table_2-Sample_Number; ijms-25-10544.nxml-Table_3-Sample_Number
Genes (5): BAG6 C6orf47 CLIC1 GPANK1 PRB3
